Paper: PMC4232465
Gene lists read by software from the paper's tables and supplementary files (Rummagene). Names were converted to human gene symbols, whatever the organism studied; row order is not kept.

Column: v1.xml-Table_IV-Gene_Abbreviation
Genes (55): ACHE, ADCY3, ADRA2B, APCS, APLP2, APP, ATG12, BCHE, BMP1, BPTF, CAMK2A, CAPN1, CASP10, CAV2, CAV3, CHRNA3, CHRNA4, CHRNB3, CNTF, CSF1, DDX17, DNAJB1, DRD5, EEA1, EIF2AK2, ELAVL3, GABRA2, GABRB3, GNA15, GNB1, GNB3, GNB4, IL6, LRP1, MAPK12, MAPK14, MAPK8, MSR1, NR4A2, NTF4, POLR2C, PPP1CB, PPP3CC, PRKCI, RAB11A, RBL2, RGS16, SLC18A3, SLC6A13, SLC6A4, SNCG, SST, STX5, TGM2, VCAN
